Paper: PMC7035007
Source: Rummagene, which extracts columns of genes from supplementary tables. Genes are given as human symbols even where the study used another organism, and not in the table's order.

Column: medi-99-e19022-s001.docx-0-Up-regulated_differentially_expressed_genes_uDEGs
Caption: Supplemental Digital Content
Genes (460): ABCA3, ABCA7, ABCB9, ABCG2, ACAN, ACOT7, ACTA2, ACTC1, ACTG2, ADAM19, ADAM23, ADAMTS12, ADAMTS15, ADAMTS2, ADAMTS7, ADAP1, ADGRF5, ADGRL2, ADRA2C, AGPAT5, AK4, AKAP12, ALDH2, ANGPTL4, ANK3, ANKRD1, ANTKMT, AP1S3, AP3M2, APOLD1, AQP1, ARC, ARHGAP20, ARMC9, ARRDC4, ARSJ, ATF3, ATG4C, ATOH8, ATP6V0B, ATP7B, B3GNT2, BACH1, BCAM, BCAT1, BCL7A, BEX1, BFSP1, BIRC3, BMP4, BNIP3, BORCS6, BPGM, BST1, BST2, C11orf96, C1QTNF1, C1orf54, C3orf70, CA12, CACNA2D1, CALCRL, CALHM5, CAMK1, CAMK1D, CARD10, CASP3, CCDC102B, CCDC110, CCR10, CD320, CD36, CD4, CD9, CDH1, CDH13, CDH2, CDH6, CDK18, CDK5R1, CEACAM19, CGREF1, CHCHD10, CHSY3, COBLL1, COL14A1, COL15A1, COL18A1, COL4A1, COL4A2, COL4A5, COL5A1, COL5A3, CORIN, COXFA4L2, CPE, CREB5, CRIP1, CRIP2, CRYAB, CSF2RB, CSPG4, CTPS1, CXCL12, CYFIP2, CYTIP, DACT1, DBNDD2, DCLK1, DDIT4, DDX20, DLG3, DLX1, DMD, DPYSL4, DSTN, DTX4, DYNLT3, E2F7, EDN1, EGFLAM, EHD3, ELN, ENDOD1, ENO2, EPDR1, EPHA2, EPS8, ERRFI1, ESM1, EVI5, F2R, F2RL1, FAM107B, FAM241A, FAM43A, FBLIM1, FGF1, FGF11, FGF5, FOXC2, FOXE1, FOXL1, FOXS1, FRMD4A, FRY, FSTL3, FXYD1, FZD4, GALNT1, GARRE1, GATA6, GCA, GDF15, GGT5, GPR155, GPX3, GSTT1, HAPLN3, HBEGF, HDAC9, HDIP1, HES1, HES4, HFE, HLA-A, HLA-C, HLA-F, HMGA2, HOXC10, HOXC9, HSPB2, HSPB7, HYI, ICAM2, ICAM4, ICAM5, ID3, ID4, IGF2BP1, IGFBP7, IGFN1, IL17D, IL17RE, IL33R, IL4R, INA, INHBA, INKA2, INO80C, INTU, IRAG1, ISG15, ITGA10, ITGA3, ITGA7, ITGA8, ITIH5, ITPR1, JAG1, JAK3, KAZALD1, KBTBD8, KCNAB1, KCNE1, KCNE4, KCNS2, KCTD16, KIAA1671, KIAA1755, KLF9, KRT14, KRT18, KRT34, KRT7, LAMA1, LAMA5, LAPTM4B, LAPTM5, LGALS3BP, LGALSL, LGI4, LIF, LINGO1, LIPG, LMO2, LNX2, LOC728392, LOXL3, LPCAT2, LRRC17, LY6K, LYN, LYSMD4, MAFK, MAP2K1, MAP3K1, MAP3K5, MAPRE2, MARCHF3, MARK1, MCAM, MCF2L, MEDAG, MEI1, MEOX2, MEX3B, MFAP3L, MGAM, MGP, MICA, MICAL2, MMP16, MSC, MSX2, MTFP1, MTSS1, MYCT1, MYEF2, MYOCD, MYOZ2, MYPN, NANOS1, NAP1L3, NAT14, NCKAP5, NCOA7, NEMP2, NES, NFATC2, NFIL3, NHERF1, NID2, NLRP10, NME3, NMNAT2, NOTCH3, NPAS1, NPTX1, NREP, NRGN, NRXN2, NRXN3, NTN4, NTRK2, NXPH4, ODC1, OLFML2B, OLR1, OPCML, OTUD1, P3H2, P4HA1, P4HA2, PAPPA2, PARP12, PCDH10, PCDH9, PDE3A, PDGFA, PDIA5, PDLIM3, PDLIM5, PDXP, PEAR1, PENK, PFKFB4, PFKP, PGK1, PGM2, PHLDA1, PHLDA2, PHLDB2, PITPNM3, PLA2G4A, PLAT, PLPP7, PLS3, PLXDC1, PNP, POLB, PPP1R14A, PPP1R14C, PRDM16, PRKAA2, PRKAR1B, PRKCH, PRMT2IP, PROCR, PRSS3, PSMB9, PTGS2, PTK2, PTPN3, PTPRO, PVR, QSOX1, RAB11FIP1, RAB20, RAB39B, RAMP1, RAP1GAP2, RASGRP1, RASSF7, RELT, RGS16, RGS4, RHOB, RHOJ, RHPN2, RNF121, RNF141, RNF180, RNF215, RPL22L1, RPL39L, RPP25, RRAD, S1PR5, SAMD12, SCAMP5, SCUBE3, SDC2, SDSL, SEC61G, SELENOW, SEMA6D, SEPTIN5, SERPINB2, SERPINB6, SERTAD1, SEZ6L2, SFR1, SH3BGRL2, SHANK2, SHISA3, SIGLEC15, SIK1, SIM2, SLC12A2, SLC12A6, SLC12A7, SLC12A8, SLC16A3, SLC17A9, SLC25A4, SLC29A1, SLC29A2, SLC45A1, SMAD3, SNTB1, SOBP, SORBS2, SPRY1, SRGN, SSR3, STARD7, STAT1, STAT4, STBD1, STC2, STK38L, STK39, SUGCT, SUSD2, SUSD5, SVIP, SYNE3, SYNGR2, SYNM, SYNPO, SYT11, TAGLN2, TBC1D1, TBC1D7, TBX2, TCF7L1, TDG, TEK, TET3, TFPI, TFPI2, TGFBR1, THBD, THEM6, TIAM1, TIMP3, TINAGL1, TM4SF1, TMEM178B, TMEM200A, TMEM35A, TMEM59L, TNFAIP3, TNFAIP6, TNFSF15, TNIK, TOR4A, TPI1, TRAF1, TRIB3, TRIM47, TRPC4, TRPC6, TRPT1, TRPV2, TSPAN13, TUSC3, TXNDC17, UACA, UCHL1, ULBP2, VTN, WFDC1, WNT16, WWP2, XRCC4, ZMAT1, ZNF423, ZNF469

Column: medi-99-e19022-s001.docx-0-Down-regulated_differentially_expressed_genes_dDEGs
Caption: Supplemental Digital Content
Genes (624): ABAT, ABCC3, ABCC9, ABTB2, ACE, ACKR3, ACSS1, ACSS3, ACVR2A, ACVRL1, ADAM33, ADAMTS14, ADAMTS5, ADAMTSL1, ADAMTSL4, ADARB1, ADD2, ADGRD1, ADGRG1, ADGRG6, ADM, ADORA1, ADRA2A, AHNAK2, AKR1C1, AKR1C2, AKR1C3, ALDH1A1, ALDH1B1, ALDH3A1, ALDH3A2, ALPK2, AMPD3, AMPH, ANGPT1, ANGPTL2, ANKRD35, ANO4, ANPEP, ANXA3, AOX1, APBB1IP, APCDD1L, APOD, ARHGAP12, ARHGAP21, ARHGAP27, ARHGAP29, ARHGAP32, ARHGAP6, ARHGEF28, ARHGEF3, ARHGEF35, ARHGEF5, ARMH4, ARSD, ARSI, ASS1, AUTS2, B3GNT5, B4GALT6, BAALC, BACE2, BAG2, BCL6, BDKRB1, BDKRB2, BEND6, BEX4, BHLHE41, BHMT2, BICC1, BMP2K, BNC1, BNC2, C11orf87, C1S, C3, CABLES1, CAMK2N1, CAPG, CARD6, CASP10, CATSPERT, CCDC136, CCDC144A, CCDC71L, CCDC8, CCDC80, CCN5, CD302, CD55, CDCA7L, CDCP1, CDH4, CDON, CELF2, CEP112, CERKL, CFAP69, CFD, CGNL1, CH25H, CHN1, CIMAP3, CIT, CITED2, CLCA2, CLDN11, CLEC14A, CLEC2B, CLGN, CLIC3, CLIP3, CLMP, CLU, CMBL, CNIH3, CNN2, CNTN3, COL11A1, COL12A1, COL13A1, COL27A1, COL8A2, COLEC12, CORO2B, CPED1, CPM, CPXM2, CPZ, CRABP2, CSDC2, CSF1, CSMD2, CTHRC1, CTSK, CTSL, CYBRD1, CYP11A1, CYP27A1, DAB2, DAPK2, DCHS1, DCN, DDIT4L, DENND2D, DEPDC7, DHCR24, DHRS3, DMKN, DPP4, DPT, DPYSL3, DRAM1, DSEL, DST, DTNB, DTWD1, EEPD1, EFEMP1, EGFR, EGR1, EGR2, EGR3, EHBP1, EIF4E3, ELL2, EMP1, EMX2, ENPP1, ENPP2, EOGT, EPB41L1, EPB41L3, EPHA4, EPHB2, EPHB3, EPHX2, ETNK2, EVC, F3, FAT4, FBLN1, FBLN5, FBLN7, FBN2, FBXL7, FBXO32, FGF2, FGF7, FGFR2, FIBCD1, FIBIN, FLG, FLRT2, FMN1, FMNL2, FNBP1L, FOS, FOSB, FOXD1, FOXF2, FOXL2, FOXL2NB, FOXO1, FOXRED2, FRAS1, FRMD5, FTH1, FUT8, G0S2, GABBR2, GAD1, GALNT15, GALNT6, GAS1, GAS6, GAS7, GASK1B, GATA2, GCLM, GDNF, GDPD5, GFPT2, GFRA1, GLI3, GLIS1, GLIS3, GLT8D2, GNG2, GPC4, GPC6, GPNMB, GPR153, GPR68, GPRC5A, GRAMD1C, GREM2, GRIN2D, GSAP, GSE1, GSTM5, GYG2, GYPC, HAND2, HAPLN1, HEBP2, HIVEP2, HMCN1, HMOX1, HOMER2, HOXD9, HR, HS3ST3A1, HS3ST3B1, HSD17B14, HSD3B7, HSPA2, HSPB3, HSPB6, HUNK, IFIT1, IGF2, IGFBP3, IGFBP6, IL13RA2, IL1R1, IL20RA, IL20RB, IL7, IMPA2, INHBB, INPP4B, INSIG1, INSYN1, INSYN2B, IRS1, IRS2, IRX1, IRX2, ISLR, ITGA11, ITGA4, ITGB8, ITPR3, ITSN1, JCAD, JCHAIN, JDP2, KAT2B, KBTBD11, KCNC4, KCNIP3, KCNJ15, KCNJ6, KCNJ8, KCNK1, KCNK15, KCNK2, KCNMA1, KCTD12, KIAA1549L, KIF26B, KLF5, KLHL13, KREMEN1, LAMA2, LAMA4, LAYN, LHX9, LIMCH1, LIMK1, LIPC, LNX1, LOXL1, LPXN, LRIG3, LRRC15, LRRK1, LRRN4CL, LSAMP, LYNX1, LYPD6, MACIR, MACROD2, MAFB, MALT1, MAN1A1, MAN1C1, MAP1LC3C, MAP6, MASP1, MBOAT1, MBP, MDK, MECOM, MEGF6, MEIS1, MEIS2, MELTF, MET, MFAP4, MFAP5, MGARP, MID1, MKX, MLPH, MME, MMP2, MSI2, MSTN, MTSS2, MX2, MXRA5, MYBL1, MYH10, MYH2, NABP1, NCAM1, NCOA2, NDN, NDNF, NDRG4, NDST1, NEK10, NEO1, NFASC, NFIX, NHSL3, NIPAL2, NKX3-1, NLGN1, NRG1, NRN1, NRP2, NTNG1, NXN, NYNRIN, OAS2, OCIAD2, OGFRL1, OLFM1, OLFML3, OSBPL3, PALMD, PAMR1, PAPPA, PARD3B, PBX1, PCBP3, PCDH18, PCDHB14, PCOLCE, PDE1A, PDE1C, PDE7B, PDGFD, PDLIM4, PDZRN3, PGF, PID1, PKIA, PKP4, PLA2R1, PLCD3, PLCE1, PLEKHA5, PLEKHG5, PLEKHH2, PLK2, PLPP3, PLXNC1, PNPLA7, PODN, POPDC3, POU2F2, PPL, PRDM1, PRELP, PRICKLE1, PRICKLE2, PRKAR2B, PRPS1, PRR16, PRR5, PRSS12, PRUNE2, PSD4, PSG1, PSG2, PSG3, PSG4, PSG5, PSG6, PTCHD4, PTGDS, PTGFR, PTGFRN, PTH1R, PTK7, PTPRB, PTPRU, PYGL, QPRT, RAB11FIP2, RAB27B, RAB3B, RAD23B, RALGPS2, RARRES2, RASA2, RASSF2, RBM47, RCAN2, RDH10, RECK, RETREG1, REV3L, RFX8, RGCC, RGN, RHOBTB1, RHOD, RIPK3, RIPOR3, RNF182, ROR2, RPS6KA2, RSPO3, RSPO4, RUNX1T1, RUNX2, S1PR1, SALL1, SATB1, SBF2, SBSN, SCARA3, SCD, SCD5, SCIN, SCN2A, SCUBE2, SDC1, SDC3, SDC4, SELENOP, SEMA3A, SEMA7A, SERPINB7, SERPINE2, SERPING1, SFRP1, SFRP2, SGCD, SH2D4A, SH3BP5, SH3D19, SHANK3, SHC3, SHROOM3, SIM1, SIRPA, SIRPB1, SLC16A2, SLC16A4, SLC16A5, SLC1A3, SLC1A7, SLC25A23, SLC25A27, SLC38A5, SLC43A3, SLC44A1, SLC7A8, SLC9A7, SLC9A9, SLIT2, SMAD9, SMARCA2, SMO, SMYD3, SNCAIP, SNED1, SORCS2, SOX9, SPATA13, SPON1, SPON2, SPP1, SRPX2, SSC5D, SSTR1, ST6GALNAC5, STARD5, STC1, STEAP1, STEAP2, STMN3, STX1B, STXBP6, SULF1, SULF2, SVEP1, SYNC, SYNDIG1, SYPL2, SYTL2, TACSTD2, TAFA5, TAMALIN, TANC2, TBX1, TBX3, TBX5, TCF21, TCF7L2, TENM2, TENM3, TENM4, TFAP2A, TFAP2C, TGFA, TGFBR2, TGFBR3, THRB, THSD1, THY1, TLE4, TLN2, TM4SF20, TMEM119, TMEM144, TMEM154, TMEM158, TMEM171, TMEM200B, TNC, TNFAIP8, TNFRSF10C, TNFRSF19, TNFRSF1B, TNFRSF21, TOX, TOX2, TRHDE, TRIL, TRIM2, TRPV4, TSC22D2, TSHZ1, TSHZ2, TSHZ3, TTC9, TUB, TWIST1, TWIST2, UBL3, USP54, VAT1L, VGLL3, VIT, VSTM2L, VSTM4, VWA5A, VWCE, VXN, WEE1, WNT4, WNT5A, WNT5B, XG, ZEB1, ZFHX4, ZFP36, ZFPM2, ZIC1, ZIC4, ZKSCAN8, ZNF281, ZNF385D, ZNF516, ZNF521
